Paper: PMC9297641 (part 57 of 92)
Source: Rummagene, which extracts columns of genes from supplementary tables. Genes are given as human symbols even where the study used another organism, and not in the table's order.

Column: 12920_2022_1306_MOESM3_ESM.xlsx-GO_gene_sets_used_in_the_GSEA-Unnamed_145
Caption: Additional file 3. GO and KEGG gene sets used in the GSEA
Genes (939): WAS, AKR1C3, FOXP1, MICAL1, RRM2B, PIGL, MAN2B1, CDK5R2, LYST, RIN3, NMB, PLOD1, EVL, NDUFAF1, NRG1, EFNB1, PNPLA2, CHMP4A, PARL, B3GALT6, MAPT, ANXA5, MVK, JAK2, ALDH1A2, APOA2, PPID, ALG12, MAD2L2, RBM11, PPAT, CD86, IGHMBP2, GFRA3, CD44, PIGO, SMARCB1, OR11H12, BMAL1, OBSL1, S100A1, SLC15A2, TRIM33, CYB5A, EHMT1, LEMD3, CXCL11, PFDN1, NAGA, CD1C, FXR1, DCX, SKI, DHH, ITPR3, CNKSR2, ZDHHC21, PLVAP, ADAM17, SNRPN, ATP6V1B1, UNC5C, FANCC, TF, DDI2, BAD, ARID1A, MFAP1, LRPPRC, MYD88, ARG1, AGPAT2, IFNA21, CHD7, HTR2A, HPGD, DCC, NR1H4, HSP90AA1, WDR4, PSMD5, SMN1, RSPRY1, MYO5A, FLCN, BDNF, HADHB, ATAD3A, CACNA1D, HCCS, LGALS1, PIGW, GATA2, TEKT2, PRKX, VPS13B, PEX5, TMOD3, TPM3, ABHD4, SLC25A4, BTD, ACTN2, NUMA1, LASP1, RFC2, IKBKE, DDX49, CASP1, WFS1, HIVEP2, MYOD1, SLC18A1, GPSM2, HIF1A, OR1J2, CCL5, SMPD1, C5, PDHA1, HDAC2, CP, SPTA1, TNPO3, MYOT, PPP1CA, NME1, SDHB, JAK3, BRCA1, NDUFB10, VAMP8, PDGFRB, CACNG6, MTBP, PRKCQ, PSAP, NAT1, SMG7, SLC5A6, SET, CARF, APOA1, GBF1, RBBP6, SH3PXD2B, SNX3, OR2M4, TPD52L1, NLRP3, BMP5, SCARB2, MAPK8IP3, HSD17B4, DNAJB13, SPOP, FRMD4A, ERCC6, KLHL17, ARHGDIB, SNPH, MAT2A, GSTO1, EDEM3, TAF1, BRD7, BLM, PDE4D, ABCD1, MEGF8, RPL11, TLR5, COLEC11, GLRX5, UBE2T, GFPT1, PTPN2, SETX, TCF7, TNF, IFNA4, MYC, TMTC4, DZIP1L, HLA-A, ANKRD11, CXCL10, FYN, ACTL6B, SYK, CRTAM, SLC4A4, TNNT3, APAF1, TRIO, RIMS2, WNT10A, KCNAB2, APOBEC3C, GNAI1, KIF7, LEFTY2, LMOD3, MAPK3, HSPA1A, STXBP1, USP7, SPINK5, SPI1, PGK1, GLB1, FGFR3, CORO1B, NUP93, TRMU, RAB3GAP1, IRS2, RCN3, PRKACG, PNPT1, SLC4A7, SCN9A, OGFOD1, CBL, SYT7, DNMT3A, SLC35A2, GOT1, SCN4B, LIPC, OGT, TWIST1, FGF19, COL12A1, NLGN2, FOXP3, ROCK2, LTBP1, NAV3, POR, MUS81, IDE, PTEN, RAB11A, GUCY2F, SLC12A8, INPP5E, PRKRA, TLR4, STK11, RNASEH2A, PYGB, GRIN2A, SH3GLB1, PEX13, SYTL4, LDB3, DYNC2H1, MGP, STAG1, SLC2A5, AMY1C, HS6ST1, RNF123, HLA-DPA1, NKAP, PAX1, GTF2IRD1, ARL3, ATP6V1A, RGS2, KCNIP2, GABRA5, FOXE1, YWHAZ, HMGA2, TGFB1, TMSB4X, LEPR, MRPS24, SFRP1, NRL, CDKN1C, PDGFB, LTBP3, CIITA, GPR35, RPS27, TOMM7, GDF5, OR2A25, SQLE, IL6, LYN, PSMD2, GRIN2B, AGTR2, FXYD1, IFNA13, TNR, FLI1, ZAP70, HYAL2, SOX4, ATM, CAV3, MRPL13, FOXRED1, OR2AK2, GSTP1, DACT1, CNOT6, NSUN5, NR1D1, PRKACA, KRT17, PPP2CA, LRP8, RB1, TMCO1, PSMB5, TBL1XR1, CYB5R4, GLTP, GNAI2, BTK, IARS2, LRTM2, CDA, NF1, ATP7B, PSMD8, PPP1R11, BBS9, FBXL4, JAM2, ZFYVE19, ACAA1, DNAH7, CDH23, HELB, GPKOW, NOS1, PTPN3, LMAN1, MMP1, TLR8, ACD, COL1A1, HPN, IFT140, AXIN2, MX1, SORBS2, SUPT6H, CCL21, NCF1, EIF4ENIF1, PARD6G, SEMA3C, CAV1, RAB3B, XBP1, PDPK1, PRKACB, PPM1B, MORC2, TAOK2, IL26, KCNN3, CCNB1, RIT1, SPTBN5, TRAF5, NEUROG1, STEEP1, GDNF, ZBTB16, TAP1, SHROOM4, HSP90AB1, SNAP25, SEMA3F, ITGAX, SH2D1A, PSAT1, STAR, FAS, ALG13, IFI27, RPL14, PYCARD, HAP1, NOX4, NFKB2, TMSB4Y, TBX3, SOAT1, NDUFV2, GNS, PPT1, HS6ST3, MNDA, TAF11, ITGA6, GABRD, STK39, LEP, SRY, FADD, RHBDD1, FGF9, NPHP1, PSME2, NOTCH1, FGF23, RNF34, TMOD4, OSGEP, EVC2, KMO, CTDP1, NME2, RUNX1T1, CDC40, PIK3CA, GPC1, NODAL, TXNRD2, TNFSF15, SPHK1, NR4A2, DMXL2, B3GALT1, CTNNB1, IDH2, ATN1, KCNB1, LDAF1, UMOD, INSIG1, NLGN3, KCNG1, TFRC, CD81, CACNA1B, CACNA2D3, UGP2, FN3K, PAPSS2, PPHLN1, CENPH, RHOF, CAST, CHEK2, GPX1, CARD9, GALNT12, INSIG2, PSMD12, FRMPD4, PRMT7, CDK5R1, GSK3A, LAMB3, NPY2R, TCOF1, NUP98, ATP1A3, SUPT4H1, IL6ST, TOLLIP, AP3D1, ZBTB17, IL10, LZTR1, SLBP, MC1R, IRF8, HMGCS1, BARD1, COL9A1, LPL, HCFC1, NDE1, VCP, PSMB6, XRCC4, LCP2, ENTPD7, PRLR, FOXF1, BRSK1, PIGY, SAR1A, TBC1D24, CRBN, ACTA2, AVP, PKNOX1, MRPL49, UBE2B, HOOK2, AP1S1, ERCC2, CPNE5, SLC25A22, NT5C2, TREX1, BMPR1A, PIK3R2, OTX2, PSTPIP2, NUBP1, SMARCD3, GTF2E2, RBM15, DPF1, MDK, MYH9, GPR143, CD4, NUP37, NTRK1, GSN, F8A3, STYX, RSPO2, MAP2, TGIF2, GHRL, NEK2, APH1A, LSM1, HACE1, GRWD1, MAP3K11, FXN, PDE3B, BRIP1, SBDS, RRAS, ABCG1, STRC, IFNG, LAPTM5, HSPB1, BUB1, IL23A, STOML2, ACTL6A, FAT4, LAMA3, CLDN2, F5, ANGPTL4, IFT52, CREBBP, RAB14, COL6A2, OFD1, DBT, PMS1, PROK2, DMRTA2, TRIP13, PIK3R1, NEDD4, ACP6, ANXA3, ARX, FKBP14, ATP2B4, SRC, THOC3, KLF15, GRIK2, BIN3, ASB1, SYNJ1, ADIPOQ, LGALS3, OCRL, CD177, BAP1, HERC1, TRPC6, SCYL1, FGF18, NFE2L2, TTC19, RPL24, CAMK2D, ACTG1, ATP7A, CAND1, TIMM22, PSMB4, RPL18A, RAC1, ANXA1, KCNK1, GNAO1, TK2, ACADM, TNFRSF1B, RIF1, FANCG, DNAJC19, CTNNBIP1, PSMD7, ACTB, AQP2, TBX6, GALT, RBL2, DLL1, NTRK3, RPA1, LAG3, ANAPC1, PDCD1, MCTS1, HBA1, TTR, MYO7B, SLC27A1, PGA3, TACSTD2, RPS28, RPA2, MUC5AC, NSD1, TAL1, FBXW11, PPARG, PLAGL1, XYLT1, SELP, NDFIP1, IGLL1, OR4K2, MARK3, NF2, PLXNB1, KRT23, PRTN3, CXCL12, KCTD1, RIPK4, OAS2, APP, ABHD8, ATP8B1, DOCK8, KCNK15, RAF1, LHX1, PEX19, ZBED2, BANF1, PLA2G7, RAPGEF1, CHST11, BCL3, RUNX3, FLNB, SEC24C, ZNF462, EVI5, NAIP, PTN, TCIRG1, HMGB1, GAD1, CD36, KCNK12, CDKN2B, CAPN3, DDIT4, BRCA2, SLC1A5, PDGFD, APTX, INS, SLC4A1, ID2, CAMTA1, RAB8B, ZNF146, HLA-DMB, SAMD9L, MOV10, CLCNKB, PSMB10, AP3B1, NDUFA11, DAZ2, PKN2, NFYB, TCF4, NPM1, ACOX2, NCK1, KRT6A, NUP153, PTPRS, TLR3, UBB, PPP1R9A, LATS1, ATF4, L1CAM, PTPRO, INPP5D, PRPS1, SMO, SEMA4A, SNX6, SMARCA2, COG1, TNFRSF1A, WDR35, CASK, MYCN, PPP1CB, HLA-DPB1, NUMBL, FAM111A, RTN4IP1, ATXN1, DTL, FXYD3, PEX1, MEF2C, RERE, FIP1L1, PRDX2, GREM1, TNFRSF21, PAF1, TRPM7, PIGB, DYM, NONO, TMEM38A, AUH, RPL5, POLG, ZBTB20, ABHD13, CASP3, PHGDH, ERCC4, ZNHIT3, PICK1, HOXB9, LAMP1, PDLIM7, GAD2, WIPF1, PTPN20, ODAD4, LTV1, ABCB11, PLAU, MAP2K7, BGN, HBA2, FANCB, PGM3, RPS19, NOC2L, EPAS1, HIP1R, MCM5, VPS53, HMOX1, SESN2, SLC6A18, ICAM1, PRMT6, UBE3A, SDHC, PDLIM1, KCNN2, ATP6V1G2, ZDHHC2, PEPD, WDR33, ADA, PRDM1, NDEL1, EGR2, MRPS6, RELA, NDUFS2, ZFP36, TFDP3, ARMC8, OR1F1, RXRA, JUN, SERPINI2, RNF14, RASSF2, HBB, ATP6V0A2, OXTR, RARRES2, NSFL1C, YWHAE, MGAT2, CAPN1, LIPA, ICAM3, DNAJA1, CDC42, S100A8, GMPPB, PARP6, CCL2, MAP2K1, GLRA1, ANTXR1, OTOF, GDF15, SLC2A3, VAMP2, CLCN4, FANCD2, KIT, CRKL, C1R, BAG5, USP8, HOMER3, PALM, SNX25, CACNG8, RPL10, COL11A1, TMEM67, ELN, KRAS, FZD7, FOS, CA4, GLDC, CD28, TREM2, BMPR2, ARHGEF10L, IL1B, CPT1C, TLX2, ZYG11B, PTDSS1, CFTR, VPS11, CYP17A1, ACAD9, LIMS1, SLC25A24, STRBP, INSL3, IGF2R, RBBP5, MTM1, NDUFS7, DHDDS, IRGM, NUP155, ST14, VPS28, IFNGR1, BPGM, DDO, PTTG1, MAPK1, APC, MS4A1, PSEN2, KIAA1614, ATP9B, ANXA11, CRB1, IL11RA, NR2E1, TOP2A, DNAJC3, EXOC7, PRKCD, AHNAK, SYCE1, MRPL18, SMAD3, SMAD4, EIF2B4, ACP1, JUND, MYL2, MTMR12, HESX1, PPP1R15B, FKBPL, AZU1, RAB18, PCNA, LMNA, PIK3CG, ADAMTSL5, MYB, PPIB, GRN, PRKAR1A, BIRC3, CDC5L, CLOCK, PLCB2, ATAD1, SLC6A2, IDUA, CCL3L1, PKLR, CALCA, HK1, SMARCE1, PTPRR, GOLGA2, KLF4, USP9X, RASAL1, LDHA, PPP2R5D, ASPH, TP53INP1, DMPK, SMC3

Column: 12920_2022_1306_MOESM3_ESM.xlsx-GO_gene_sets_used_in_the_GSEA-Unnamed_146
Caption: Additional file 3. GO and KEGG gene sets used in the GSEA
Genes (924): NRAS, PCYT1A, ATP2B1, LTBP3, ANAPC11, CLN8, ST3GAL4, MPI, CNTN2, TGFBR2, CUL4B, FADS1, ZCCHC4, IFNA7, GHSR, ADIPOQ, PYCARD, ACOX3, GAB1, HYCC2, HDAC1, MYOC, EIF2B4, DHDDS, CPSF1, CNKSR2, ARID1A, TCOF1, NEDD4, USP36, PSMB7, RGS4, CPAP, MAPT, STIM1, F8, PECAM1, IDH3A, COL7A1, TGIF1, HECW2, HIBCH, STX19, TMOD3, PBX1, ARX, LEPROT, PLA2G6, MICB, GFPT1, PGM3, PPP2CB, PDPK1, NSD1, BDKRB2, DYNC1H1, STEEP1, SRP9, GNAO1, VBP1, USP6, HCN1, TPM1, ID3, SLC12A6, SSRP1, PPP1R3F, AKR1D1, CDYL, PORCN, NFKBIA, PROC, SLC25A3, DDX3X, PIWIL1, UNC45A, PHGDH, BLK, POLR2A, OSTM1, MDGA1, PRPS1, POLN, KIF15, TCF4, P2RX4, RSRC1, JPH2, KIF1B, ROM1, INPPL1, LCP1, RAD23A, ARHGEF18, S100A9, MTMR2, GNL3L, KCNAB2, KIF11, PAX2, AZU1, ALDH18A1, LIMK2, PARN, COL4A1, DYRK2, PQBP1, ICAM1, EIF2AK1, SOCS5, MORF4L2, GRN, PSMC1, IL7R, TSEN2, HSD17B12, DNAJB1, INSL4, AP2S1, PGAP1, PRKAR1A, TMF1, PTPN6, DOCK5, TGFBR1, CD2AP, CRX, HSP90AB1, B3GAT3, MPL, ARF6, TBX18, NRP1, PLCB3, PTPN22, SH3PXD2B, COX4I1, BMP6, VRK1, SOS1, MYL4, BBS4, RALB, SEMA4C, WFS1, TIMELESS, ZRANB3, GLI3, PACS1, LYN, RASSF2, FREM2, RHBDD2, PIGS, EOMES, C1QBP, SBDS, NGFR, RBM10, ICOS, USP7, AVP, TAP2, GSTO1, CHST3, SRD5A2, SPOP, RIOK3, SPTA1, RB1, ELL3, HLA-DOA, NTRK2, DYRK1A, SHC3, AOAH, ANP32A, BRCA2, ACTA2, CACNA1D, ACLY, FOS, RPL19, CD74, MMP2, CBLB, RAB23, CD40, THOC1, GNB3, PCDHGC3, PPM1G, BTD, KIF7, LTC4S, SEMA7A, IFNA14, BAX, GRIN1, GEMIN4, GALNS, PFN3, BTG2, TASP1, CTLA4, BNIP1, SLC44A2, PSTPIP1, PHIP, NLRP3, PRKCD, FH, PRDM13, NFKB1, PIK3CB, NDFIP1, FANCM, PRKDC, RIPK2, KCNH2, DENR, SCN1B, HBB, WDFY3, CLCN7, UHRF1, TGFB1, MLH1, LMO3, VPS13A, ETHE1, RELA, WSB2, KIAA0319, HOXA2, KLC2, NCOR1, NOTCH2, HSPA2, ARRB2, OAS3, RHOB, ATP12A, IL12A, POU3F4, SLC6A15, GRIK5, FLII, TMEM38A, SLC25A11, RPL18, PRSS8, MX2, MRPS15, CLPP, IFT74, FANCC, KCNK17, PHLDB2, CCNE1, RBM22, NAGPA, EDA, CD80, NANOS2, FTSJ1, IL6, PF4, HEATR5B, GALK1, SOX4, HAL, TSPAN6, TMOD4, TMEM88, MRPS5, IARS2, NEBL, STXBP1, RBM8A, PSMD8, RIC8B, MAP2K1, C5AR1, OBSCN, NUP107, MCC, ALOX5, PEX14, SMAD2, TBX15, IL23A, TMOD1, DDX56, CUL7, CD40LG, HOXD13, FUT8, APOA1, ALKBH1, PDLIM3, ZP3, CXCL9, KCNN4, DACT1, IL4, ADAM17, AAAS, ZFP36L1, CFHR1, BMPR1A, IREB2, SETX, STXBP3, ACTG1, MDM4, MYO5B, SLC6A4, XYLT1, PPP1R15B, GTF2H5, MFN2, PDZD4, SMARCE1, PYGL, PSMD7, MAPK8, CD79A, PSMF1, RIMS2, FGFR3, YWHAG, SLC1A7, LGALS3, PRTN3, RUNX2, GBF1, PMAIP1, MKI67, TRPV4, HDAC4, UBE2D4, PSMA1, AKT3, HOMER2, FHL1, MRPS11, ALDOA, SLIT2, RERE, EHHADH, CDC42BPA, CHRNA10, ABR, PIGG, PKD1, RPA2, PPARD, IRF4, PIGY, MTA3, PRPF18, LAMA5, SPTLC2, MAP1LC3B, CACNG6, BCL2L1, BCKDHB, NEFL, PSMD9, OBSL1, TCF3, WNT3, PRRT2, TNC, ITCH, SLC39A4, MPZ, HCK, ANXA4, PMM2, RAI1, MRPL15, WDR35, ARL2, CD28, RAB13, ST6GALNAC5, LY86, KRAS, ALG13, ERCC6, IDH2, CLDN1, HYAL2, NDN, CTPS2, AKR1C3, FCHSD1, CFL2, PNN, FANCF, APOA2, PPP5C, NF2, DUSP6, RAB25, THADA, NPHP1, MYL2, TRH, SLC37A1, AHCY, WNT2, MUSK, PLA2G4C, PUS3, PARD6B, RACGAP1, B2M, GABRA5, SQSTM1, NUS1, ZDHHC9, RIN2, MAD2L2, PTPN4, BCL2L12, SLC4A5, SP1, CANT1, TBX20, PDCL3, POFUT3, HMGCL, KCNQ1, ESAM, SUPT5H, ATP6V0A1, PER2, MCOLN1, MDFIC, DMPK, NR1H4, SLC4A7, HMGCS2, MORC2, BCL6, ERAL1, KY, RUVBL1, GATA1, FGF17, YIF1B, DHH, LNPEP, AZI2, EEF2K, DAP3, TMCO1, CALR, SDCBP, PAM, ZNF808, PINK1, SMCHD1, ICAM4, KCNK3, MAPKAP1, TUBA8, HRAS, PRDX1, NFKBIZ, IFITM1, RPL5, TNFSF8, ST3GAL5, JMJD1C, CBLL1, CEP57, TBC1D10C, TAF12, SFTPC, FRMPD4, CLOCK, USP47, CDC14B, RIMS3, SKAP1, AP4B1, ELN, SLC4A8, AKT1, SLC18A2, C1GALT1C1, BCL2, SLC29A3, PSMB6, TNFAIP3, MYO9A, RB1CC1, IL1B, MTHFR, WAC, MAPK1, FATE1, POPDC2, TRAF2, GMNN, SNTA1, DPF2, CCND3, G6PC3, RAP1A, HPD, NEXN, EIF2B2, RPS20, OR7A17, SMG7, CLDN14, SDHB, BAD, ERCC5, SPTAN1, GPR21, TRPV2, SLC2A3, NEUROD2, TFE3, HAGH, FLNB, RPS27, GSN, JAK1, PREP, IFNG, ENO3, RDH12, RASA1, BRCA1, MAPK11, BMPR2, BRD4, XPC, SPAG1, MAP3K1, IGF1, GHRL, HLA-B, PPID, BCORL1, HGF, KIF3C, PRKAR1B, CAMK2G, IL1RN, PGM1, SIX3, PRDX2, ZMPSTE24, IL6R, CHRNA3, ARSG, PREX1, CSTA, OR2L3, XPNPEP3, LRRC8A, ZBTB16, NANOS3, SLC39A14, NFKB2, SLC25A19, PDXP, LAMC1, CYP17A1, RAD21, MPO, PIGL, RSAD2, APC, PIK3R1, TTC7A, IDUA, PLA2G2A, CD9, SEMA4A, WASL, BGN, LIMA1, MED25, TAF1, HRH1, TWIST2, RIN3, THOC5, PADI4, MADCAM1, RORA, PABPN1, CDC42, CTSF, RNF168, MCL1, SDK2, SNPH, POMGNT1, TPM2, KCNIP3, ATP2B4, METTL3, RPL35, RAF1, CECR2, DPAGT1, OTX2, HLA-A, PDGFRB, TNMD, ANAPC2, NOL3, PPP3CA, GPR35, IFIH1, UBTF, PTPRS, PIK3CA, LZTS2, PTEN, ATP7A, RHOA, PAPSS1, KCTD17, INS, BCAN, CASK, LGMN, OR5C1, RPS10, GSC, HMGB3, LGALS1, ATRX, RPS27A, LTBP4, RAC2, APAF1, SMO, PSD, CYP2W1, NAT8, NOTCH1, TTN, CD59, MYH10, GUCA1B, ITGB1, PSAT1, RPL26, SAR1B, ADAMTSL2, TXNL4B, IDH1, SPTBN5, SCN3A, RCBTB1, ALG9, WNK1, BRAF, CNBP, SOCS1, LSG1, NKX3-1, SEMA4G, BMP2, SRY, CHMP1B, ATF4, ASH1L, YBX1, TRMU, HOXC4, ASAH1, SHANK3, SLC4A4, ABHD5, TOP2B, TERF1, SENP2, NME7, PTPN2, ANG, LCK, EXO1, AMACR, TOMM20, ATP6V0A2, CACNA1E, IGF1R, PSMD12, SH3KBP1, WNT1, COG8, ERGIC3, TMEM39A, NDUFS4, SLC39A13, DNM3, IL17RD, SLC27A1, MAP3K7, MTX2, NUP43, SNCA, SLC9A7, BUB1B, TWIST1, TRAF6, ABCB11, INSR, RPS6KA3, TK1, PLEKHG2, MED12, GSK3B, SPP1, CHMP5, DDX41, PDCD1, PLN, TP53, SMARCA1, DNM1L, GNB5, FANCD2, COQ2, TBL1XR1, CEACAM1, ANXA6, SLC24A2, FZD7, GOLGA2, TNF, HPGD, CHID1, GNE, UBC, ITGA6, FOXC1, NAT10, GPR68, PDGFA, DDI2, LSM3, MINK1, ILK, IQCB1, PNKP, LDHC, NCOA1, EMP2, HMGA2, FBXW8, LAT, HSBP1, IGHMBP2, RPL10, IRGM, DBNL, TBC1D14, KLHL20, TRIP11, NOS1, GIT1, OTOG, AOC3, SLC12A5, MTMR14, CXCL5, NME2, NUP37, TTC8, MYC, RREB1, COMT, ACTL6B, LGALS9, LLGL2, SLC30A10, NOX4, PPFIA3, SCN9A, LMNA, MEN1, MAP1LC3C, EXT1, FBLIM1, PPP2R1A, CRADD, AP4S1, PRKCE, OR2C1, CACNB3, FBXW11, DCLRE1C, FOXF1, BBS9, EHD3, ITGA5, VPS33B, CALCA, STAMBP, WDR19, BLOC1S2, PODXL, PSEN1, PANK3, CCL19, DDOST, CASP8, TMEM107, DAZ2, LMAN1, ZBTB20, CHCHD2, CASP2, SNX4, EBP, GSPT1, NRGN, NFYC, TGFBI, TG, NDUFV2, DCPS, AIFM1, SMAD3, ADIPOR2, RIT1, HBA1, LAMA2, CASP3, LRBA, PFKFB2, SFRP1, CCL4, NPTN, HMGB1, FOXP3, CSNK2B, ATP6V1B2, SNAP23, KCNA1, NAPA, DCTN1, POLR3A, PSPC1, PFDN2, UBE2D1, KIR2DL4, FBXL12, GRIN2B, GNG3, CYP26B1, RPGRIP1, SART1, IRAK1, CDC7, PTGER4, HLA-DRB1, FGF9, TMEM38B, LRRC8E, DNAJA1, LIPA, CHEK2, GZMA, LAT2, REV3L, OSGEP, LTA4H, PSMD3, CLEC6A, TRIP12, OR4M1, ATP8A2, ARL3, BIN1, BAG4, POLE, ARHGDIG, MNAT1, SREBF2, CHAF1B, PLAUR, NFATC1, SYMPK, RPA3, TIMM8A, RHEB, ATP2A3, OR4K13, MUC6, MYBPC3, KCNQ3, NDUFS7, MAPRE2, DYNLL1, APOL4, ATP6V1A, NUAK1, PLA2G4A, LINS1, DLEC1, NIPBL, SFTPB, PEX16, GNAI3, SLC25A24, TREX1, CFTR, CXCR4, CCNB1

Column: 12920_2022_1306_MOESM3_ESM.xlsx-GO_gene_sets_used_in_the_GSEA-Unnamed_147
Caption: Additional file 3. GO and KEGG gene sets used in the GSEA
Genes (926): USP36, BCAS3, BIN2, METRN, CTAG2, BCORL1, STAT6, GSK3A, GPT2, ACTG2, UBQLN2, TNPO1, NDUFS7, HRAS, CBL, PTEN, ZP3, PERP, TTC8, SEMA4A, EDARADD, OAZ1, SPOCK2, GBA2, STARD5, RBM28, PSMB4, ECHDC2, PRPF8, TRPV4, CSF1R, PSMB8, CASK, PRSS3, NT5C2, RSPO2, BCL2, PCSK5, MAPK3, SGCA, PEX16, TAOK1, IGFBP3, POMGNT1, FEZ1, SPI1, TRAF6, VCP, MAD2L1BP, HOXB1, TAT, REEP6, CEACAM1, ARNT, MDH1, SCARB2, ELOVL4, PTGDS, CD38, NDP, NME2, PUS3, CDC27, TRIP13, DLST, NPHP1, PSMD8, THOC5, ZC3HAV1, CAPN3, CCNE1, SLC2A3, TPI1, NR1D1, DNAJB13, SMARCC2, PLOD2, PJA2, BID, PIGY, HSPA1L, SORD, SMAD4, NDRG2, KCNN4, TBL1XR1, B2M, MECP2, ALG13, SENP2, TP53BP1, SPAM1, PLVAP, MRPS16, PGAP1, HIF1A, FECH, ALG2, CCM2, IRF1, NPFF, SDCBP, EIF4EBP3, PRC1, USP15, RAC3, TASP1, AMIGO1, CDK5R2, KLRC1, IDH3B, NEK2, ECHDC3, TNNT2, TMCO6, ANKRD13D, PPP1CC, RCN1, ADK, SYNE1, ZBTB20, TGFB1, PRKAR1B, MAFA, IL6, TBK1, LLGL1, EML4, NTRK1, B4GALT7, NFKBIA, KCNK15, RPS26, MMP9, IDH2, IFNA8, S100A8, COX7B, TMEM67, GPM6A, KPTN, FBP1, PTTG1IP, NSDHL, CD96, KIDINS220, SELE, SUMF1, IGFBP5, GNAS, SESN2, MTAP, MTX2, LYN, GABRD, GCDH, TGIF1, DLG3, SOD1, NDUFB11, PSMD4, FGFRL1, LAS1L, LIMS1, MRPS11, GPSM2, LIN7C, LMBRD1, ITPKC, TTR, TAF13, OR9G9, ITGB3, TNFRSF13C, RYR1, TAPBP, FHOD1, PRKCSH, PLEKHN1, SLC23A2, INSL3, HCN1, TRIP6, PIGT, PFKM, COG3, PDGFRB, CD40LG, SLCO4C1, DOCK5, TRAPPC2, PAK1, TGFBR2, GGTA1, KCNA3, NTF3, MYH11, KIF5A, GCC1, TCF12, CXCL12, POLR3B, ABCB11, MAPK1, AEBP1, FOXB1, SLC9A7, NUAK2, DAG1, CA4, PNKP, RECQL5, ALDH18A1, KCNJ1, GTF2H2, L2HGDH, IGF1, FSCN1, SCN4B, TXNRD2, PYCR1, KLHL27, STK32B, CHD6, RPS29, KCNJ10, RGS2, CACNG8, NOG, PCNA, PTPRC, SEMG1, CLIC6, NOTCH2, TACSTD2, PISD, CTLA4, PPT2, LGALS9, LPL, PHB1, CASP9, HLA-DRB1, BCR, CAV3, GATA4, CDH1, CAMK2D, TP53, MVD, DPAGT1, PSEN1, WAS, MT1A, HCFC1, IDH1, TMF1, MRPL18, ACTN2, RPS21, ISG15, SHH, NOS1, GNAO1, ADAM15, PLD1, XYLT2, LBR, GPR179, NLRP3, IRGM, JAG2, MRPL24, ASB1, CNOT1, WAC, KIAA1614, SQSTM1, HDAC4, GPR160, OR5L2, PYGM, MYOM2, UNC13A, NOTCH1, RPL35A, C1GALT1, NR1H4, NFKBIL1, APP, RECK, GZMB, NCOA1, PLAGL1, KRIT1, MPV17, LATS1, P2RX1, VRK1, SLC22A5, PRTN3, PLEK, TMEM38B, GTF2IRD1, STAG1, CALCR, POLA1, APC, STAG2, POLR3A, TRIP11, VEGFA, DGUOK, PBK, UCN, NAPA, NAIP, IFI16, SMAD7, H6PD, MCPH1, TAF9, WDR5B, USP9X, KLHL7, ARHGAP24, TSSK4, HDAC2, RPL24, DNAI2, GRIN1, IFNG, SOX15, SIX4, RPL15, L1CAM, GDAP1, GPX1, KIF22, LHX1, LAG3, SFRP1, CASP3, ZNF408, ATR, PSMD9, WDR74, SCAMP1, DGKZ, GNB3, XYLT1, DACT1, CLDN9, SLC11A1, IL1RAPL1, PLK1, TAF15, REST, CLIP1, CD209, BAG3, RAB11A, HCK, MYH6, GABRA5, PTAFR, DONSON, IFNA16, TMEM119, SMCHD1, NDST1, NUP85, NKAP, VANGL2, IL11RA, KDR, PPA1, NCOR2, OR13G1, GPC3, KLRC2, IL21R, KCNIP2, ANXA7, HOXA2, HLA-F, ALG8, NFE2L2, SDHB, RNF113A, SIM1, PHYH, RAP1A, LARP7, RLF, USP47, HOXD13, TERF2, DBNL, ZC3H12A, ATP6V1A, ANLN, CDC42SE1, ZBTB16, HPS5, RENBP, GLYATL1, BBS2, SLC25A23, FZD5, RLBP1, FBXO11, NFATC3, PKHD1, TMOD3, PLP1, NKX3-1, METTL5, SEMA3F, OR2T33, UBE2D1, RBMX, PRELP, HPGD, STC1, SPTBN4, DNAI1, LRP1, SLC6A6, RASSF2, MYL2, STUB1, LPIN3, PDGFB, SPRED3, SPG21, PARP9, EIF2S3, HS3ST2, TMPRSS11A, TSPAN7, TCF4, TPM1, TBC1D19, MLH1, SSNA1, LMOD3, POLR2D, ATP2B3, PSMD12, TBX6, CCND1, BANF1, NFKB2, TBX3, AP4S1, FGF19, PINK1, LIMK1, LBP, HPN, MYO1C, HMBS, RSPRY1, LTBP3, LRBA, WDR35, GTF2H5, PTPN1, KBTBD8, PEX7, NTRK2, TRIM25, SLC6A9, AMY2A, PIGN, ATP6AP2, BUB1, ZFP36L1, CCL21, NCK1, LRP12, MAPK10, NF1, SLC2A1, ODC1, PLCB4, HDC, NEU1, PTCH2, PMM1, C1QBP, KYNU, GAS2L3, MTMR10, FOS, SCN9A, PSMD6, PPP4R1, PLA2G2A, SERPING1, SREBF1, MOGAT2, SOX7, SMAD6, CALML5, RIMS3, TMEM63C, GAL, PHIP, PDGFRA, F8A3, CHMP4A, PSMB7, NSUN2, POLDIP3, FGD4, ITGB2, RPL10, RTTN, FKRP, NODAL, SIX3, RHOT2, XRCC4, TFG, ANAPC2, POLR1D, AP3B1, CAT, RPS17, MDM2, B3GAT3, CD86, GSN, CD81, HOXA5, CLTC, MIDN, DNM1L, ATP1A4, TUBB2A, RPL27, APOC2, HHEX, VPS37C, TNF, RAE1, CYP4F3, SLC45A3, TICAM1, TNFSF13, HOOK1, FANCC, IDH3A, COQ2, BCL9, COLQ, IGF1R, SBDS, BSG, MMP14, GOLGA7, ACLY, TBCCD1, GPC1, SRP14, RPS28, KIF1B, FMNL3, FFAR3, FLNB, HPCAL1, NPR2, SMOC1, MAP2K2, PTPRH, IARS2, TGFA, S100A12, PFDN4, IFNW1, ERCC4, RAB8B, CNOT4, CRBN, ENPP2, SLC19A1, MBTPS2, PMS1, SH3PXD2B, OMG, CYB5R4, CNOT7, PRKAR2A, MAPKAPK2, ATM, RPL21, SOX8, CENPE, HIBCH, ALOX5AP, XPA, FBF1, TK2, PAX8, BAZ1B, KCNJ2, SFTPC, AQP1, ACTN1, PIGL, C19orf12, RELA, CALCA, TKT, TAF11, GPR35, SV2B, KATNAL2, BRCA2, CASP1, PPP1CA, CHN1, CNTN6, LOXL3, RIT1, WASL, TRIM5, LRRC8D, APOA1, BCL10, TERT, TSC2, NONO, ARRB2, EIF2B5, HEMK2, ODF1, CYP26B1, ST3GAL1, MCFD2, HLA-B, CSF3R, CDSN, COLEC11, PROK2, SMARCD1, GRIPAP1, UBE2D2, NPHP4, PRKAG3, RUNX1, QKI, LIG4, SLC5A6, PPBP, RPH3AL, CD4, DRG1, HLA-DOB, ERAS, NEFL, FHL1, NFE2L1, COX4I1, NUP153, POM121, PDCL3, HMOX1, WDFY3, ATP1A3, MRPL41, XPNPEP3, TLR4, PTPN6, NDRG4, SERPINH1, SPOP, COTL1, PDE6A, GATA2, VAX2, EIF2B2, FANCD2, SPINK5, MYO7A, TOPORS, WNT3, CDC42BPA, HADHA, RERE, RTN4R, CD40, SRPK1, MTHFR, RAF1, CIC, RAI1, NAV3, POU4F1, AP4E1, PFKFB3, NCF4, CAMK1, AFF4, DNAH1, NSD1, CUL4A, PACS1, LEP, CCR2, SEMA7A, PEX10, RSRC1, RAB8A, NANS, UBE2T, PKN3, MYL5, LRIG2, AKR1D1, ZIC2, DYRK2, PTX3, HOXC6, SREBF2, KCNAB2, RGN, NFKBIZ, RPS6KB1, FOXP1, MTHFD1L, GSK3B, KCNQ1, MED25, LYAR, BIN1, CCL2, CERKL, IFT57, IFIH1, GOLPH3, CACNB3, STXBP1, HYAL2, MICB, TRPC7, ZRANB1, PTPRZ1, SLC29A3, HK1, SFRP2, RAB22A, RNASE2, GUCA1C, PPP1R12C, PARN, RPS24, YES1, EVL, AVPR1A, PIK3CB, BAD, SURF1, SLC44A4, SCYL1, PPP1R3F, IL6ST, CD74, CD19, IRF5, CAMK4, PAFAH1B1, GRIN2A, DDX21, WNT1, RAD21, GRIK5, MYOD1, ST3GAL3, POLE, ACD, SH3KBP1, YWHAH, TAL1, PICALM, GRIN2B, PFDN1, KRAS, MAD2L2, PLCG2, TYRO3, KCNMA1, PKD2, AGTR2, SPTB, MIF, MMACHC, ELN, MEFV, TMSB4X, LCP1, CEP290, OR11G2, POLD4, PER2, FGFR3, PF4V1, IDUA, ZBTB7B, HIP1R, TNFSF4, TGFB3, PAWR, FZD9, PHACTR4, TRIM36, PEX11A, PDGFA, CAPN2, TOP3A, CYP4F12, SERPINF1, CD36, REN, RAPSN, RNF111, BCKDHA, CDK5RAP2, RPS6KA3, SEMA4G, SORL1, COPS4, PKD2L1, CTCF, ATP6V1B1, SEMA5B, BCAM, TRPM4, TNFSF14, CYBB, CCL5, PSMC2, GDNF, NR1H2, HRH2, IL12RB1, DCHS1, MSH6, ITGB1, LLGL2, JAM3, STIM1, TBX20, RAN, PIGO, SMARCD3, ECE2, MRPL22, TREM2, TP53BP2, PTN, SRP54, FZR1, RPS7, SMARCB1, BTK, HAP1, DNAJB2, NPAS2, GPR137B, OGT, USP27X, MIB1, CAV2, NUP93, MRPL12, RAB26, GAL3ST4, PTDSS1, TBX15, ATP6V1H, IRF2BP2, GRINA, ATP6V1E1, FBXL4, SLC25A24, MED12, UCHL1, RORC, KEAP1, NANOS1, ZDHHC2, CDC50A, DLD, ADNP, GDF15, CAV1, SSH3, SLC11A2, DNAJB6, OTUB1, RRM1, PLK4, MT1G, GEMIN8, PSMA1, SRF, SDHC, SLC39A8, COL1A2, ATP6V1C1, PDCD5, PRNP, COL7A1, PDPK1, USP5, SETDB2, SUDS3, PKP2, IFT140, UPF3B, PPP2R5D, PSMD10, CRLF1

Column: 12920_2022_1306_MOESM3_ESM.xlsx-GO_gene_sets_used_in_the_GSEA-Unnamed_148
Caption: Additional file 3. GO and KEGG gene sets used in the GSEA
Genes (930): POLR1D, SECISBP2, RRM2, CEP164, KRAS, ANK1, TPM3, CXCL14, CAV3, YIPF2, HMGCR, FAM20C, NUP153, CANT1, CYP17A1, SH3PXD2B, GPR82, PDK2, FKRP, TFAP2A, PKP1, BCAP31, PDE3A, RPS20, PBX1, PDGFC, PIK3R1, RDX, NOLC1, LEF1, RYR2, BMF, GUCA1C, APOC1, IGFBP3, COL1A1, NDUFAF1, ERCC4, SCO2, PRMT2, ZNF408, GNB1, PTK2, HCK, AMY2B, SLC1A4, MYO1B, GIMAP6, LRBA, RAB3D, TMEM43, EEA1, MYC, GALT, RNF135, GP1BB, APRT, NEU1, SERPINB7, TARBP2, HESX1, DNAJB6, TNFAIP2, OTX2, SLC39A8, ZFR, NDN, MPV17, ARF1, PSMD9, YEATS2, MPP1, DNAJA1, ASXL2, ITK, SYCE1, RABL3, AQP1, KIF3C, FREM2, PARP9, DYNLL1, AFF4, ANTXR2, ATP6V1E1, SMAD4, WDR55, IL10, COQ2, ATF4, MYOZ3, GATA3, UBQLN4, SMO, PARS2, VPS4B, OR5K1, NANS, BDKRB1, GRWD1, AXL, CBFA2T3, TNNT3, PDGFRB, SLC39A14, PCNA, ALOX15, ACTN2, KIF27, KLC2, PRSS12, MDC1, IDI1, MMP14, COMT, KNDC1, GTF3C4, ODF2, PPP1R12A, NSUN2, GHSR, ESAM, CREBBP, PTAFR, RAB40C, PTPRJ, SLPI, TMSB4Y, PRKAR2B, RPL31, DISC1, IFI27, EZH2, DNM1L, B3GNT5, LIG1, FBXL15, KRT6A, MVP, SCARB1, MSH6, SCYL1, NEB, SLC8A2, KLRC2, EXOC1, HSP90AA1, TGFB1I1, PLEK, SMAD6, PLSCR1, HSPA4, MADD, PRKACA, BAX, TAF7, PTPN3, FAIM, ATP6V1B2, PRPF39, GSTP1, TSN, ZAP70, RORA, KRT3, RIPK2, STAR, SKIC8, TRIM23, RDH12, MARK1, LETM1, NDUFS4, USP9Y, GHRL, LRP12, ANXA1, SRP14, BICD2, SLC9A7, SLC24A1, DRC2, MPZ, NPC1, WT1, AXIN1, ZFAND1, KCNAB2, ING3, PHYH, MAFB, PPP3CA, IGLL1, PPP1R14D, C1QA, IDUA, PEPD, KCNQ3, DGUOK, SPINK2, TRIM34, WAC, ARHGEF18, ANKS6, PIK3R2, HDLBP, SPTBN4, NEXN, SEMA3F, BRIP1, GPRC5B, TTC8, USP9X, TMSB4X, B2M, WAS, FOXP1, CSF2RB, FGFRL1, PARN, RGPD1, MVK, DDX6, ELP4, SUV39H1, LSM1, LEMD3, UBQLN1, GNE, GANAB, ADA, PEX5, NRG1, IL1B, B3GAT3, TNFSF15, VIL1, PRTN3, THOC1, KCNMB1, KATNAL1, MAP2K1, HPS6, PSMB9, GATA4, RPS10, PLCD1, CAPN3, SCN9A, KIF5B, FH, NKD1, OFD1, IL15, KCNIP2, GABRD, SGCB, ITSN1, PHOX2B, RAB20, KCNN4, KCNK9, PIGA, TNF, TFRC, VDR, WNK1, OSBPL2, RAD54L, IDH3A, PAK3, MLX, KIF14, ANAPC2, IL1RN, GPR15LG, DHX32, RUNX1, NHERF1, ST3GAL4, ANKFY1, RBPJ, CD276, THADA, NEUROD2, MAG, SEC63, PKIB, RPS23, SULF2, TBC1D2, GPR132, AIP, EFEMP2, RASSF2, DYRK1A, CACNG1, AHI1, TPR, EIF2S2, ATP10A, STAG1, PDGFD, GSR, SIX4, ARX, DGAT2, TRIM21, KHSRP, RAF1, OTUD5, REST, KLHL9, PNKD, NAGPA, HIP1R, HMGA2, AQP3, ARV1, HEMK2, SHH, SFPQ, COL1A2, SMARCA4, EIF5A2, TASP1, CHRNA7, GALNT2, OR2B3, SRP19, LAMP1, COL4A3, GTF2H5, GRIN2B, ACAD9, UAP1, CACNA1A, PRKCD, MT1B, SIN3A, AP4B1, BMPR1A, RNF113A, PSMA2, OR2A25, LTBP4, MAD2L2, MNDA, GLT8D1, P2RY12, EIF2AK3, MRPL43, OSTF1, CYP1B1, HOXA7, PSMD10, OPA1, HIRA, SLC7A5, SEMA6A, GSTM2, BIN2, ANXA3, SLC25A12, EIF2B5, TNFRSF1A, COPS7B, PRKAR2A, ENPP2, TNPO3, PCF11, IFNA10, LRP6, MYL2, RPL35A, VPS13B, OPRK1, RPS28, MSH3, USP8, AKAP12, AMMECR1, MARK4, CD44, TAF1, RHEB, EXOSC3, BRD7, SFRP1, RPL11, ZBTB20, USP27X, CDC42SE2, SOS1, IFNA21, RIF1, FGB, CLSTN2, TRIP13, TNFRSF21, THOC5, ZFP36L2, CCNF, SLC35D1, SLC12A6, PTGS2, BCL2, EIF4G3, PECAM1, DHX35, RREB1, SMAD7, TMEM106B, SLC22A1, INHBB, MRPS9, HPN, GKAP1, TLR9, SORT1, CCM2, CSNK2B, DCPS, CP, RFWD3, MYADM, ODF2L, ENG, IL12RB1, SUV39H2, PTPN7, GPR149, GOLGA2, ANXA11, TNFRSF14, OSGEP, CDKL5, THRAP3, SSBP1, HLA-DMB, LRP5, RHOG, KCTD1, UNC5C, ACO1, UCP2, NFYA, RAB4B, NAB2, FBXW11, PFDN2, HCLS1, TNRC6A, GPC4, GAMT, MCOLN3, FOXP3, PTEN, MRC2, IFIH1, NRAS, LRPAP1, ENOSF1, PSMB8, LITAF, PTPRO, CLN6, PREX1, HGD, ELOVL4, YIF1B, TGFBR3, SRGAP1, STIM1, RYR1, BID, VAPA, NR0B1, S100A9, MME, MEN1, GTF2B, ENPP3, CDC42EP4, WNT11, POLR3A, INSM1, TRAPPC2, UBE2E1, FTSJ1, PRKAA1, CXCL12, SLC13A3, TBX3, P2RX1, PRKCG, DMXL2, ODC1, CD46, RELN, NFKB1, TWSG1, FGF19, JPH2, PRKAG2, SOCS5, HLA-B, PIK3CG, NLRP3, CD99L2, ZMYND10, SLC6A7, ADAMTS17, DARS2, CUL7, PFKFB4, SPAG4, PA2G4, CLDN16, PIGS, STOML2, WDR81, GPR68, MORC2, EIF2B4, RP1L1, RAB27A, RRM1, MKLN1, RET, SPAST, PROC, FLI1, CD79A, BRAF, NFE2L2, GSK3A, NOTCH4, LYN, HK2, OR11H4, SLC38A2, SLC4A4, RAP2A, PIGC, HELLS, CCR10, EED, LIMA1, SAA1, PPARG, GPT, RPS29, NOTCH2, HS6ST1, TAOK1, TNFRSF1B, TBC1D10A, CBR1, TICAM1, NUP85, MDK, ATR, PSMC3, RPL18, GLDN, RNASEH2A, PRKAR1A, PUM1, TMEM67, VAMP3, SLC3A1, TBL1XR1, MYL6, ARID1A, RRAS2, LLGL1, FURIN, PLK1, SOD1, KLF7, BBS4, RPA2, G0S2, COPZ2, FHL1, CLDN5, CTDSP1, ACAD10, MCOLN1, YWHAZ, VPS18, ATP1B1, NKAP, DCHS1, PPM1A, PDXK, SLC23A1, LIF, PGAP1, JUP, PLP1, TMF1, AIFM1, CASP8, NAGA, GUCY2D, MAN2B1, MBTPS2, PANK2, FXR2, NPR2, CTNNB1, PSEN1, KLF11, LDB1, SYNE2, RBM10, NANOS2, AVPR1A, CACNA1I, CLN3, BTK, KALRN, GBX2, PER2, SP3, PDE6A, SCRT2, TEK, NMI, LTC4S, LIN7A, XYLT2, LATS1, AK2, TPM2, MAP3K7, SCN5A, N4BP1, ZXDA, ATP2B1, RAB11A, IRF3, AKTIP, METTL5, ADAM15, ITGB3, NCBP1, HSPA1L, PMM2, CCL7, EIF2AK4, ASXL1, ACTL6B, MAPK7, FOXK2, IDE, EHD3, PRNP, ARG1, HLA-DRB1, SRD5A1, TCIRG1, ALG13, IL7R, AEBP1, SYNJ2BP, DDX27, GCM1, MAOB, RAB3GAP1, TEAD2, UBB, FLAD1, NPHP1, CLEC7A, BCL2L12, TNFAIP3, SIM1, NOTCH1, ZC3HAV1, PAFAH1B1, PPP1R3E, TNFSF8, HLA-DPA1, NPY2R, SGPP1, PSMD5, TP53, PTPN2, HIF1A, VAV1, HIP1, FEV, NME1, SGCG, IRS1, TRAF6, PEX10, RAP2C, BTRC, LOXL3, RAD17, ECM1, CDKN1B, SH2D1A, ABCB4, CLIC2, EFNB1, MYH7, SUOX, MYO7B, DVL1, SMC3, PI3, MYH6, PIGX, HRAS, TICAM2, IGF1R, FADD, NUMA1, AQP2, NDFIP1, TEC, PPP1CA, TOPORS, WDR74, TBPL1, RGS3, PIGZ, CSPP1, ALG12, PIGV, HHIP, C5, DYNC2LI1, ATP6V0A2, MAGEF1, A4GALT, NANOS3, CD74, SMARCB1, HADHB, PRICKLE1, CHAC2, MAX, COL2A1, PIK3C2A, RBM20, DKC1, SMARCA5, SEMA5A, BLM, LRRTM3, FANCF, FRMPD4, CTNNBIP1, BGN, COX4I1, ZFP36L1, BRPF1, FCHSD1, FZR1, SERPINE1, TRAF2, F2RL3, BBS1, EPB41L5, MPPE1, LRP1, GPHRA, TBCD, B4GALT1, RNASE6, PAK2, PNPT1, DGKE, TMEM38B, UBE2D2, AGPS, AIM2, CASP1, FAM50B, CST7, LMOD3, TSPAN7, IDH3B, GPSM2, FOXQ1, IKBKB, APP, MAPK10, NOBOX, PAX2, LEPR, PPP1CB, GATAD2B, RAI1, SRC, NGFR, HCFC1, GEMIN4, NEFL, NBEAL2, TCF4, ROCK1, SMARCD1, SQSTM1, ARL2, VRK2, CDSN, ATF6, VCL, OXA1L, PTPRS, INPPL1, MECP2, RAB25, KLHL3, CCDC57, DCX, MSX2, TOX, SERPINA1, PPP2R5D, RERE, KCNJ2, TWIST2, PFDN5, TSFM, CCR2, SLC30A10, RPL22, PACSIN3, WDFY3, HACE1, TIMM8A, MC1R, CDC42, LONP2, RIT1, EP300, MBTPS1, PPOX, MCFD2, NDUFB11, CDK8, CD28, BCAN, FZD3, FLNB, DDX56, MRPL40, DIABLO, CASP8AP2, PISD, VPS35, IFT80, PDGFB, ERRFI1, PEX13, PHF20L1, SREBF1, GNB5, ATG16L1, RANBP2, SEH1L, IRGM, APCS, GBA1, PPM1D, WFS1, ASB2, JRK, BGLAP, SFTPD, COL9A1, B4GALT7, KIDINS220, PSMD11, ANAPC5, SOD2, FHOD1, CALM1, RUFY1, AVP, GNS, SPG7, NTRK1, KCNA6, LTA, GRIN2A, RTN2, SV2A, IQGAP1, APC, DOCK7, APOA1, SPTBN1, AURKA, PARP14, HOXD3, OBSCN, SERPING1, BAZ1B, INTS1, NFKB2, TNFRSF13C, DPF2, TNC, PSAT1, CDH23, SAFB2, JAG1, STAG2, LAPTM5, ERCC2, OR4F29, HSPD1, MITF, OR2A5, PALMD, COL4A2, SEMA7A, PLA2G2D, TPM1, SLC13A5, RFX3
